Paper: PMC4623010
Gene lists read by software from the paper's tables and supplementary files (Rummagene). Names were converted to human gene symbols, whatever the organism studied; row order is not kept.

Column: kepi-10-08-1063771.nxml--Unnamed_1
Caption: significant mediating effects from both Type-1 and -2 diabetes mellitus were arranged into groups (**Table 7**)  The location of analyzed CpGs that mediates the effect of PNMS on BMI and central adiposityPRKCZPIK3CDTNFRSF1BCD247FASLGCD28IL1RAPACSL6IRF1HLA-ELTAHLA-DOBHLA-DMBCD36PRKAG2CD3ECD3DCD3D; CD3GCD3GNFKBIAPRKCHSOCS1MAP3K14BCL2PIK3R3
Genes (21): IRF1, PRKCZ, BCL2, TNFRSF1B, HLA-E, PIK3R3, CD3E, IL1RAP, MAP3K14, PRKCH, CD3D, CD28, NFKBIA, FASLG, PRKAG2, CD3G, HLA-DMB, PIK3CD, CD247, LTA, SOCS1

Column: kepi-10-08-1063771.nxml--UCSC_REFGENE_NAME
Genes (24): NFKBIA, LTA, HLA-E, IL1RAP, CD28, CD3G, CD3E, SOCS1, PIK3CD, CD36, TNFRSF1B, CD3D, PRKAG2, MAP3K14, FASLG, PIK3R3, CD247, PRKCZ, HLA-DMB, ACSL6, BCL2, HLA-DOB, IRF1, PRKCH
